Gene lists read by software from the paper's tables and supplementary files (Rummagene). Names were converted to human gene symbols, whatever the organism studied; row order is not kept.

Genes (30): NFE2L1 STAT3 RB1 GTF3A PAX5 SOX18 HOXD9 NFE2 E2F1 SATB1 TRIM63 ATF2 AR STAT4 SOX9 PAX3 MYOD1 FOXD3 SRF REPIN1 TBP NR1I2 CEBPZ SOX2 VDR STAT6 FOXA1 STAT1 GFI1 MYEF2
Column: MD-016-D4MD01040J-s001.pdf-2-PROX1

Paper: PMC12059774
